Paper: PMC7604616
Gene lists read by software from the paper's tables and supplementary files (Rummagene). Names were converted to human gene symbols, whatever the organism studied; row order is not kept.

Column: EMBJ-39-e104958-s003.xlsx-Table_EV1-Unnamed_1
Caption: wild‐type GFP‐RAB13 or GFP‐RAB13(T22N), a nucleotide‐free mutant which binds tightly to putative GEFs (Table **EV1**)  Table EV1  Click here for additional data file
Genes (40): HNRNPC, COPS7B, RAB3B, RPL31, TUBA1A, PLEC, GDI2, PPIB, SLC25A5, HSPA1B, FOXI1, CLTC, RPS25, HSPA5, BANF1, OR51B6, TUBB4A, RABIF, HSPA6, SNRPA1, HSPA9, UTS2, ACTB, TUBB, MOCS1, TUBB3, VIM, HMGA1, TUBB4B, HSPA8, TUBA1B, GDI1, ANKHD1, FOLR1, TNPO1, EEF1A1, RPL22, RAB13, TEX13C, FAU
